Paper: PMC12040603
Source: Rummagene, which extracts columns of genes from supplementary tables. Genes are given as human symbols even where the study used another organism, and not in the table's order.

Column: jkms-40-e54-s001.xls-causative_variants_by_patientno-Unnamed_6; jkms-40-e54-s002.xls-causative_variants_by_genes-Unnamed_6
Genes (21): ABCA4 DYNC2H1 CHM RP1 PRPF31 CYP4V2 MYO7A IMPDH1 TTC8 CNGB1 IMPG2 USH2A PDE6B RDH12 RPGRIP1 EYS SPATA7 CNGA1 RPGR ADGRV1 RHO
